Gene lists read by software from the paper's tables and supplementary files (Rummagene). Names were converted to human gene symbols, whatever the organism studied; row order is not kept.

Genes (2162): AACS, AAGAB, AARS1, AARSD1, ABAT, ABCA13, ABCA3, ABCC1, ABCC3, ABCC4, ABCD3, ABHD12, ABHD2, ABHD3, ABHD6, ABL1, ABL2, ACACA, ACACB, ACAP2, ACAT1, ACER3, ACOT8, ACOT9, ACP6, ACSF3, ACSL3, ACTR10, ACTR1B, ACTR2, ACTR3, ACTR3B, ACVR1B, ACVR2A, ACY1, ADAMTS14, ADAMTS17, ADAMTS6, ADAMTS9, ADAMTSL5, ADAR, ADARB1, ADCY1, ADCY7, ADGRA3, ADGRE1, ADGRL2, ADIPOR2, ADK, ADPGK, AEBP2, AFAP1, AFF1, AFF3, AFF4, AFG3L2, AFMID, AGAP1, AGAP5, AGFG1, AGK, AGO1, AGO2, AGO3, AGTPBP1, AHCTF1, AHCY, AHI1, AHRR, AHSA1, AIG1, AK2, AKAP10, AKAP8L, AKR1A1, AKT1S1, AKT2, AKT3, ALDH1A2, ALDH1L1, ALDH7A1, ALG8, AMBRA1, AMD1, AMOTL1, ANAPC5, ANAPC7, ANKFY1, ANKHD1, ANKHD1-EIF4EBP3, ANKLE2, ANKRD11, ANKRD12, ANKRD13C, ANKRD17, ANKRD27, ANKRD36, ANKRD42, ANKRD44, ANKRD52, ANKS1A, ANKS3, ANKS6, ANO5, ANTXR1, ANXA2, ANXA4, ANXA7, ANXA8L1, AOPEP, AP1B1, AP1G1, AP2M1, AP3B1, AP3D1, AP3S2, AP4M1, APBB2, APLF, APOBEC3C, APP, APPL1, ARAP1, ARAP2, ARCN1, ARF3, ARHGAP10, ARHGAP12, ARHGAP17, ARHGAP21, ARHGAP26, ARHGEF10L, ARHGEF12, ARHGEF28, ARHGEF4, ARHGEF9, ARID1A, ARID1B, ARID3B, ARIH1, ARL13B, ARL6IP1, ARMC8, ARMH3, ARPC1A, ARPC1B, ARPC2, ARPIN-AP3S2, ARSL, ARVCF, ASAP1, ASAP2, ASB7, ASCC1, ASCC3, ASH1L, ASH2L, ASL, ASPH, ASPHD1, ASPSCR1, ASXL1, ASXL2, ATAD1, ATAD2, ATAD2B, ATE1, ATF1, ATF6, ATF7IP, ATG3, ATG4B, ATG7, ATIC, ATM, ATP11A, ATP11B, ATP13A1, ATP1A3, ATP2A1, ATP2A2, ATP2A3, ATP2B4, ATP2C1, ATP5F1C, ATP5PD, ATP6V0A1, ATP7A, ATP9A, ATP9B, ATXN1, ATXN10, ATXN2, ATXN7, AURKA, AURKB, AXIN1, AXL, B3GALNT2, B4GALT6, BABAM1, BABAM2, BACE2, BACH1, BACH2, BAIAP2, BANP, BARD1, BAZ1A, BBS1, BBS4, BBS9, BBX, BCAR3, BCAS3, BCAT1, BCL11B, BCL2L13, BCL2L2-PABPN1, BCL7A, BCLAF1, BCR, BFAR, BICD2, BICRAL, BIRC6, BLNK, BLTP3A, BMAL2, BMP1, BMPR2, BNC2, BORCS8, BORCS8-MEF2B, BPTF, BRAF, BRAP, BRCA1, BRCC3, BRD9, BRF1, BRIP1, BRWD1, BRWD3, BSCL2, BTBD10, BTBD7, BUB1B, BUD23, BZW2, C19orf18, C1orf198, C2CD2, C6orf132, C6orf136, CABIN1, CACHD1, CACNA1A, CACNA1E, CACNG7, CACTIN, CACUL1, CAMKMT, CAMSAP1, CANX, CAP1, CAP2, CAPG, CAPNS1, CAPRIN1, CAPZA1, CARHSP1, CARM1, CARMIL1, CASC3, CASK, CASP9, CAST, CASTOR2, CBFA2T2, CBFB, CC2D1A, CCAR1, CCDC124, CCDC126, CCDC134, CCDC47, CCDC50, CCDC57, CCDC66, CCDC88C, CCDC90B, CCDC91, CCM2, CCNB1, CCND3, CCNF, CCNT1, CCNY, CCS, CCSER2, CCT2, CCT3, CCZ1, CD276, CD37, CD44, CD99L2, CDC123, CDC14B, CDC27, CDC42, CDC42BPA, CDC5L, CDIN1, CDK13, CDK14, CDK17, CDK8, CDKAL1, CDS2, CDYL, CECR2, CELF1, CELSR1, CEP128, CEP192, CEP95, CEP97, CERS5, CERS6, CES2, CHAF1A, CHCHD3, CHD1L, CHD2, CHD7, CHD9, CHFR, CHMP4A, CHN1, CHST15, CIB2, CIZ1, CLASP1, CLASP2, CLEC16A, CLEC17A, CLIP1, CLIP2, CLK2, CLK3, CLN3, CLNS1A, CLPX, CLVS1, CNN2, CNOT10, CNOT2, CNOT6, CNOT6L, CNOT9, CNPY3, CNST, CNTNAP3, CNTNAP3B, CNTROB, COA1, COCH, COG2, COG6, COL1A1, COL26A1, COMMD7, COP1, COPA, COPG1, COQ2, CORO1C, COX5A, CPEB3, CPNE1, CPSF6, CPT1A, CPT1C, CRAT, CRCP, CREB3L2, CREB5, CREBBP, CRIM1, CRISPLD2, CRLF3, CRPPA, CS, CSE1L, CSMD2, CSNK1E, CSNK1G1, CSNK1G3, CSPP1, CSRNP2, CSRP1, CTBP2, CTCF, CTDP1, CTDSPL2, CTIF, CTNNA1, CTNNA2, CTNNBIP1, CTPS1, CTTN, CUL3, CUL4A, CUX1, CXXC5, CYFIP1, CYP20A1, CYP24A1, CYRIB, DAB1, DAGLB, DAP3, DAZAP1, DBNL, DCAF1, DCAF13, DCAF17, DCAF6, DCAF7, DCAF8, DCBLD2, DCLK2, DCTD, DCUN1D4, DDB1, DDI2, DDX1, DDX11, DDX17, DDX21, DDX31, DDX49, DDX6, DEF6, DENND1A, DENND1B, DENND2B, DENND3, DENND4A, DENND5A, DENND5B, DEPDC1B, DEPDC5, DERL1, DGCR8, DHCR24, DHDDS, DHRS3, DHRSX, DHTKD1, DHX33, DHX34, DHX8, DIAPH1, DIAPH3, DIDO1, DIS3L2, DKC1, DLC1, DLG1, DLG5, DLGAP1, DLST, DMC1, DMXL2, DNA2, DNAAF5, DNAAF9, DNAH14, DNAI4, DNAJB6, DNAJC11, DNAJC16, DNAJC3, DNAJC5, DNAJC6, DNM2, DNMT1, DNMT3B, DOCK1, DOCK11, DOCK2, DOCK5, DOCK6, DONSON, DOP1B, DOT1L, DPH7, DPP3, DPP8, DRAM1, DRC4, DROSHA, DSTYK, DUS2, DUSP22, DUSP3, DYM, DYNC1LI2, DYNC2H1, DYNC2I1, DYRK1A, EARS2, EBF1, ECE1, ECPAS, EDC3, EDIL3, EED, EEF1A1, EEF1AKMT1, EEF2K, EEFSEC, EEIG1, EFEMP1, EFTUD2, EHBP1, EHD1, EHD2, EHMT1, EIF2AK1, EIF2AK4, EIF2B3, EIF3B, EIF3D, EIF3H, EIF3I, EIF3L, EIF3M, EIF4A1, EIF4A2, EIF4B, EIF4ENIF1, EIF4G3, EIF6, ELF1, ELF2, ELF4, ELMOD3, ELOVL5, ELP3, ELP6, EMC1, EMC3, EML1, EML2, EML4, EML5, EMSY, ENGASE, ENO1, EPB41, EPHA2, EPHB4, EPHX2, EPRS1, EPS15, EPS15L1, ERBB2, ERBIN, ERC1, ERCC2, ERCC6, ERCC6L2, ERGIC1, ERI3, ERMP1, ESCO1, ESRP1, ESYT2, ETF1, ETFA, ETFRF1, ETS1, ETV6, EVC2, EVI5, EVPL, EWSR1, EXOC4, EXOC6B, EXOC7, EXOSC1, EXOSC10, EXT1, EXT2, EXTL3, EYA3, EZH2, EZR, FABP6, FADS1, FADS2, FAF1, FAM107B, FAM114A2, FAM120A, FAM120B, FAM124A, FAM135A, FAM13B, FAM169A, FAM185A, FAM53B, FANCA, FANCD2, FANCL, FARP2, FARS2, FASTKD1, FAT1, FBF1, FBL, FBLN1, FBN3, FBXL5, FBXO31, FBXO34, FBXO7, FBXO9, FBXW11, FBXW4, FBXW8, FBXW9, FCHO1, FCHO2, FCSK, FDXR, FGD1, FGF14, FGFR1, FGGY, FHIP2A, FHIP2B, FIP1L1, FKBP1A, FKBP5, FKBP8, FLI1, FLNA, FLNB, FLOT2, FLVCR1, FNBP4, FNDC3B, FNTA, FOCAD, FOXJ3, FOXK2, FOXN3, FOXO1, FOXO3, FOXP1, FOXRED1, FRAS1, FRMPD3, FSCN1, FTO, FUBP3, FUT8, FXR1, G3BP1, G6PC3, G6PD, GABPB1, GABRB3, GABRE, GADD45A, GAK, GALK2, GALNT14, GALNT17, GALNT2, GAPDH, GAPVD1, GARIN1A, GATAD2A, GBF1, GBP3, GCAT, GCLC, GCLM, GDAP2, GDI2, GDPD5, GEMIN5, GFPT1, GGA3, GGNBP2, GIGYF2, GINS1, GLB1, GLE1, GLG1, GLI1, GLI3, GLIS2, GLIS3, GMDS, GMEB1, GMIP, GMPS, GNAI2, GNAQ, GNB1, GNG7, GOLGA1, GOLGA3, GOLGA4, GOLIM4, GON4L, GORAB, GPATCH2L, GPBP1, GPBP1L1, GPHN, GPHRB, GPI, GPRC5A, GPT2, GRAMD1B, GRB10, GRHL2, GRHPR, GRIK5, GRK3, GRM4, GSK3B, GSPT1, GSR, GTF2I, GTF2IRD2, GTF3C5, GUSB, H2AZ2, HACE1, HADHA, HADHB, HAGH, HAT1, HAUS1, HAUS4, HAUS6, HBS1L, HDAC11, HDAC4, HDAC5, HDAC6, HDAC9, HEATR5A, HECTD1, HECW1, HECW2, HERC1, HERC2, HERC4, HERC5, HERPUD2, HGD, HIBADH, HINFP, HIP1, HIPK1, HIPK2, HIPK3, HIVEP3, HM13, HMBOX1, HMG20A, HMGCL, HMGCS1, HNRNPAB, HNRNPC, HNRNPF, HNRNPLL, HNRNPM, HNRNPUL1, HOMER1, HOMER3, HOOK3, HP1BP3, HPRT1, HPS4, HPS5, HROB, HSDL2, HSPA12A, HSPA9, HSPG2, HUWE1, HYCC1, IARS1, IBTK, ICMT, IDH3B, IDS, IFFO1, IFI30, IFNGR2, IFT46, IGF1R, IGF2BP1, IKBKB, IL20RB, IL4R, ILKAP, ILRUN, IMMP2L, INO80, INPP4B, INPP5D, INSR, INTS1, INTS2, INTS3, INTS4, IPCEF1, IPO11, IPO7, IPO9, IQGAP1, IQSEC1, IRAG2, IST1, ITCH, ITFG2, ITGA1, ITGAL, ITGAV, ITGB3BP, ITGB6, ITGB8, ITPK1, JPT1, KANSL1, KANSL1L, KAT2A, KAT6A, KAT6B, KAT7, KATNIP, KCNH1, KCNQ5, KCTD3, KDM1A, KDM2A, KDM3B, KDM4B, KDM4C, KDM5A, KEAP1, KHDC4, KHDRBS1, KIAA0232, KIAA0319L, KIAA1958, KIF13A, KIF15, KIF17, KIF18A, KIF18B, KIF1B, KIF20B, KIF22, KIF24, KIF26B, KIF2C, KLC1, KLF12, KLF13, KLHDC10, KLHDC4, KLHL2, KLHL20, KLHL24, KLHL8, KMT2A, KMT2C, KMT2E, KPNB1, KRIT1, KSR1, L3MBTL2, L3MBTL4, LAMP1, LAPTM4A, LAPTM4B, LARP1B, LARP4, LARP4B, LARS2, LAS1L, LATS1, LBR, LCLAT1, LCOR, LDAH, LDB2, LDLR, LDLRAD3, LETMD1, LGMN, LHFPL2, LHPP, LIG1, LIG3, LILRA5, LIMK1, LIN52, LIN54, LITAF, LMBR1, LMF1, LMF2, LMNB1, LMNB2, LMO1, LMTK2, LNPEP, LONP1, LONP2, LPAR1, LPCAT1, LPIN1, LPP, LPXN, LRBA, LRCH1, LRCH3, LRIG1, LRIG2, LRP11, LRP5, LRP6, LRPPRC, LRRC37A, LRRC37A3, LRRC49, LRRC8A, LRRK1, LRRK2, LSM14A, LSR, LTAP1, LTBP1, LTBP4, LUC7L, LUC7L3, LYN, LZIC, MAD1L1, MAGI3, MAML3, MAN1A2, MAN2B2, MAP2K1, MAP2K2, MAP2K4, MAP3K4, MAP3K5, MAP4, MAP4K1, MAP4K2, MAP4K3, MAPK8, MAPK8IP3, MAPK9, MAPKAP1, MAPKAPK3, MAPKAPK5, MAPKBP1, MARCHF1, MARCHF6, MARK2, MARK3, MARK4, MAST2, MAT2B, MBNL1, MBNL3, MBOAT2, MBTD1, MC1R, MCCC2, MCF2L2, MCFD2, MCM10, MCM3, MCM4, MCM5, MCTP1, MCTP2, MCU, MDM2, ME1, ME2, ME3, MED1, MED13, MED13L, MED24, MEF2C, MEIS3, MEMO1, MET, METAP2, METTL15, METTL17, METTL3, METTL9, MFN2, MFNG, MFSD11, MFSD12, MFSD8, MGA, MGAT5B, MGLL, MGRN1, MIB1, MID1, MID2, MIDEAS, MIER2, MIGA1, MIMS1, MINDY3, MINK1, MKLN1, MKNK1, MLF2, MLLT10, MLLT3, MNAT1, MND1, MON2, MPHOSPH8, MPRIP, MPZL1, MRE11, MRPL35, MRPL4, MRPL47, MRPS35, MRPS5, MRRF, MRTFA, MSANTD3-TMEFF1, MSH3, MSI2, MTA3, MTCH2, MTCL1, MTCL2, MTFR1, MTG1, MTHFD1, MTHFD1L, MTHFD2L, MTMR14, MTMR3, MTNAP1, MTO1, MTOR, MTR, MTREX, MTRF1, MTUS1, MTX2, MVB12B, MVP, MXD4, MYBBP1A, MYBL1, MYBL2, MYCBP2, MYH14, MYH9, MYLK, MYO10, MYO19, MYO1C, MYO9B, MYOF, MYT1L, N4BP2L2, NAA25, NAA60, NAB1, NADSYN1, NAGPA, NAP1L4, NAPB, NARF, NARS2, NASP, NAXD, NBAS, NBEA, NCAPD3, NCEH1, NCOA3, NCOA6, NCOR1, NCR1, NDEL1, NDFIP2, NDRG3, NDST1, NDUFA10, NDUFB2, NECTIN3, NEDD8, NEDD9, NEK11, NEK4, NEK6, NEK9, NETO2, NEURL4, NF1, NFAT5, NFATC1, NFATC2, NFATC3, NFE2L2, NFIC, NFX1, NHS, NHSL1, NIBAN2, NID1, NINL, NIPBL, NISCH, NKIRAS2, NKTR, NLGN4X, NLK, NMRAL1, NNT, NOC2L, NOL10, NOL12, NOL6, NOL9, NOLC1, NOMO3, NPAS2, NPAT, NPEPPS, NPHP4, NPIPB3, NPLOC4, NPM1, NPRL3, NR2C2, NR3C1, NR6A1, NRDC, NRF1, NRG1, NRIP1, NSD1, NSD2, NSUN2, NT5C3B, NTN4, NTRK1, NUDCD3, NUDT4, NUDT9, NUFIP2, NUP107, NUP153, NUP155, NUP160, NUP214, NUP42, NUP43, NUP50, NUP54, NUP85, NUP88, NUP98, NUSAP1, NXN, OAT, OAZ1, OBSCN, OCA2, ODR4, OGA, OGDH, OGFOD1, OGG1, OLFM1, OMA1, ORC4, ORC5, OSBPL1A, OSBPL2, OSBPL5, OSBPL9, OTUD7A, P4HB, PABPC1, PABPN1, PACS1, PACS2, PAFAH1B2, PAIP2, PAK1, PALD1, PALS1, PAN3, PAPOLA, PAPPA, PAPSS1, PARD3B, PARG, PARL, PARN, PARP12, PARP8, PASK, PATL1, PC, PCBP2, PCCA, PCGF6, PCM1, PCMT1, PCMTD1, PCNT, PCNX1, PCNX2, PCSK5, PCSK6, PDE4D, PDE7A, PDE7B, PDE8A, PDGFRA, PDHX, PDIA3, PDIA5, PDK1, PDLIM5, PDPK1, PDPR, PDS5A, PDS5B, PDSS1, PDXK, PEDS1, PER2, PEX6, PFKP, PGAP1, PGAP3, PGD, PGLS, PGPEP1, PGS1, PHACTR2, PHACTR4, PHAF1, PHC3, PHF12, PHF13, PHF14, PHF20, PHF21A, PHIP, PHKB, PHLPP1, PHLPP2, PHYKPL, PI4KA, PI4KB, PIAS1, PIAS2, PICALM, PIF1, PIGB, PIGN, PIGU, PIK3C3, PIK3CD, PIK3R3, PIKFYVE, PIMREG, PIP5K1A, PIP5K1C, PIPOX, PITPNA, PITPNB, PITRM1, PKM, PKN2, PKNOX1, PLCB1, PLCD3, PLCG2, PLEC, PLEKHA2, PLEKHG4B, PLEKHM1, PLEKHM2, PLEKHM3, PLPP4, PLTP, PLXND1, PNKP, POC5, PODXL, POLA1, POLA2, POLD1, POLE, POLE2, POLI, POLR1B, POLR1E, POLR2A, POLR2E, POLR2J, POLR3C, POLR3E, POLR3H, POM121, POM121C, POMT1, POPDC1, PPA1, PPA2, PPFIA1, PPIA, PPIL2, PPM1B, PPM1D, PPP1CB, PPP1R12A, PPP1R12C, PPP2R2D, PPP2R3B, PPP2R5A, PPP3CB, PPP3CC, PPP4R1, PPP6R1, PPP6R2, PPP6R3, PRB4, PRDM2, PRDM4, PRDM5, PRDX3, PRELID2, PREX1, PRKAR1B, PRKCA, PRKCB, PRKCI, PRKCSH, PRKD3, PRKDC, PRKG1, PRMT5, PRMT7, PRPSAP1, PRR14L, PRRC2B, PRRC2C, PRRX1, PSAT1, PSD3, PSEN1, PSEN2, PSMA7, PSMB1, PSMB5, PSMC2, PSMC6, PSMD1, PSMD5, PSME3, PSMF1, PSPC1, PTAR1, PTBP1, PTBP3, PTDSS1, PTEN, PTGES2, PTGES3, PTGR1, PTK2, PTP4A2, PTPA, PTPN11, PTPN12, PTPN13, PTPN14, PTPN4, PTPRA, PTPRF, PTPRG, PTPRK, PTPRM, PUM1, PUM2, PUS7, PWP2, PXYLP1, QDPR, QRICH1, QRICH2, QSER1, QTGAL, QTMAN, R3HCC1L, R3HDM1, RAB11FIP1, RAB2A, RAB35, RAB3GAP1, RAB3GAP2, RAB3IP, RAB40C, RAB43, RAB5IF, RAB6A, RAB7A, RABEPK, RABGAP1, RABGGTA, RABGGTB, RABL2B, RAC1, RACGAP1, RACK1, RAD23B, RAD54L2, RALB, RALY, RAN, RANBP1, RANBP10, RANBP9, RANGAP1, RAPGEF1, RAPGEF5, RARS1, RASA2, RASA3, RASA4, RASAL2, RASGRF2, RAVER2, RBBP8, RBCK1, RBFOX1, RBL2, RBM19, RBM23, RBM27, RBM33, RBM39, RBM41, RBM4B, RBM5, RBM6, RBMS2, RBMS3, RBPMS, RBX1, RC3H2, RCBTB2, RCL1, RDH11, RELB, RELL1, REPS1, RERE, REV1, REV3L, REXO4, RFC2, RFWD3, RFX2, RFX3, RGS10, RHBDD1, RHEB, RHOBTB3, RHOT1, RHPN2, RICTOR, RILPL1, RIMKLB, RIMS2, RIPK1, RIPOR1, RMDN3, RNF10, RNF111, RNF121, RNF13, RNF138, RNF149, RNF19B, RNF216, RNF217, RNF220, RNF38, RNF41, RNFT2, RNGTT, RNPS1, ROBO1, ROR1, RPA1, RPA2, RPAP2, RPH3AL, RPL12, RPL13, RPL13A, RPL17, RPL18A, RPL23A, RPL35A, RPL5, RPL7A, RPL9, RPLP0, RPN1, RPN2, RPRD1A, RPRD1B, RPS15, RPS19, RPS21, RPS27L, RPS4X, RPS5, RPS6KA1, RPS6KB1, RPS6KC1, RPS8, RPTOR, RRBP1, RREB1, RRP12, RSBN1L, RSF1, RSL1D1, RSPRY1, RSRC1, RSU1, RTEL1, RTKN, RTN3, RTN4, RTN4IP1, RUNX1, RUNX2, RUSC2, RUVBL1, RYK, RYR1, S100PBP, SALL4, SAMD11, SAMD4A, SAMD8, SANBR, SAP130, SARS2, SATB1, SATB2, SCAF4, SCAF8, SCAP, SCARB1, SCFD1, SCLT1, SCMH1, SCN8A, SCNM1, SCNN1A, SCRIB, SCUBE3, SCYL2, SDAD1, SDF4, SDHAF2, SDHC, SEC11A, SEC14L1, SEC14L6, SEC23B, SEC24A, SEC24B, SEC31A, SEL1L3, SELENOI, SELL, SEMA3C, SEMA4B, SENP5, SENP6, SEPSECS, SEPTIN10, SEPTIN6, SERINC2, SERPINE2, SETBP1, SETD2, SETD3, SETD5, SETDB1, SF1, SFMBT1, SFMBT2, SFT2D2, SFXN1, SFXN5, SH3PXD2A, SHKBP1, SHQ1, SHROOM3, SIK3, SIM1, SIMC1, SIN3A, SIPA1L1, SIPA1L3, SIRT7, SKA3, SKI, SLAMF6, SLBP, SLC10A1, SLC15A4, SLC16A1, SLC19A1, SLC1A4, SLC1A5, SLC20A2, SLC23A2, SLC25A13, SLC25A15, SLC25A16, SLC25A25, SLC25A43, SLC29A2, SLC30A6, SLC30A7, SLC31A1, SLC33A1, SLC35D2, SLC35D4, SLC35F2, SLC35F5, SLC36A1, SLC37A3, SLC38A1, SLC38A10, SLC3A2, SLC43A1, SLC45A4, SLC66A2, SLC6A6, SLC71A2, SLC7A6, SLC9A1, SLC9D1, SLCO5A1, SLF1, SLF2, SLIT3, SLMAP, SLTM, SMAD2, SMAD6, SMAD7, SMARCA2, SMARCAL1, SMARCC1, SMARCD1, SMG1, SMG5, SMG6, SMN1, SMPD4, SMPDL3B, SMURF1, SMURF2, SMYD3, SMYD4, SNAPC4, SND1, SNED1, SNRPN, SNTB2, SNX1, SNX11, SNX13, SNX19, SNX25, SNX27, SNX5, SNX6, SOAT1, SOBP, SOCS7, SOX13, SP100, SPAG5, SPAG9, SPATA13, SPATS2, SPATS2L, SPECC1, SPECC1L, SPG11, SPG7, SPICE1, SPIDR, SPIN1, SPPL3, SPTAN1, SRBD1, SRCAP, SRGAP1, SRSF4, SRSF5, SS18, SS18L1, SSBP3, SSH2, ST3GAL3, ST3GAL4, ST6GAL2, ST6GALNAC3, STAC, STAMBP, STARD10, STAT2, STAT3, STAU1, STAU2, STIL, STIM1, STK3, STK40, STON2, STRBP, STRN, STT3B, STX18, STX1A, STX5, STX6, STXBP5, SUCLG2, SUGP1, SUMF1, SUN1, SUPV3L1, SUSD1, SUSD6, SUZ12, SYCP2L, SYMPK, SYPL1, SYT6, SYTL3, TAB2, TADA2A, TAF1, TAF12, TAF15, TAF1D, TAF4B, TANC1, TANC2, TANGO6, TANK, TAOK1, TAOK3, TARS2, TASOR2, TATDN3, TBC1D1, TBC1D12, TBC1D14, TBC1D22A, TBC1D23, TBC1D3, TBC1D4, TBC1D9B, TBCD, TBCEL, TBCK, TCEA1, TCF12, TCF25, TCF4, TCF7L2, TCOF1, TDRD3, TECPR2, TENT2, TENT4A, TEP1, TEX10, TEX2, TFCP2, TFRC, TGFB1, TGIF2, THADA, THAP4, THBS1, THEMIS2, THOC2, THOP1, THSD1, THSD4, TIMELESS, TIMM23, TIMMDC1, TIPIN, TJAP1, TJP1, TKT, TLCD4, TLE1, TLE4, TLK1, TLK2, TM2D1, TM4SF19, TM7SF3, TM9SF2, TMCC1, TMCC2, TMEM120B, TMEM138, TMEM164, TMEM165, TMEM181, TMEM184B, TMEM209, TMEM230, TMEM245, TMEM259, TMEM268, TMEM59, TMEM63A, TMEM87A, TMEM91, TMOD3, TMPO, TMTC1, TMTC2, TMX1, TMX4, TNFRSF11A, TNFRSF19, TNK2, TNKS, TNPO1, TNPO2, TNPO3, TNRC6A, TNRC6C, TNS3, TOLLIP, TOM1L1, TOP6BL, TOX2, TP53I11, TP63, TPCN1, TPM4, TPRA1, TPST1, TPST2, TPTE2, TPX2, TRA2B, TRAF3, TRAIP, TRAM2, TRAPPC10, TRAPPC8, TRAPPC9, TRERF1, TRIM24, TRIM33, TRIM35, TRIM6-TRIM34, TRIO, TRIP12, TRIP13, TRMT2B, TROAP, TRPC1, TRPC4AP, TRPM7, TRPV2, TRRAP, TRUB2, TSEN2, TSG101, TSLIG1, TSNARE1, TSPAN14, TSPAN3, TSPAN4, TTBK2, TTC13, TTC19, TTC31, TTC38, TTC39C, TTC7A, TTL, TTLL11, TTLL5, TUBGCP3, TUBGCP4, TUBGCP5, TULP4, TXLNA, TXLNG, TXN2, TXNDC11, TXNL4B, TXNRD1, TYK2, TYMS, U2AF2, UACA, UBA1, UBA2, UBA52, UBA7, UBAC2, UBAP2, UBAP2L, UBE2D2, UBE2F, UBE2G1, UBE2I, UBE2J2, UBE2K, UBE2L3, UBE2Q2, UBE2R2, UBE2S, UBE3A, UBE3B, UBE3C, UBE3D, UBE4B, UBL5, UBP1, UBQLN1, UBR1, UBR4, UBR5, UBXN4, UBXN7, UCK2, UFD1, UGGT1, UGGT2, UGP2, UHRF1, UHRF2, UIMC1, UMAD1, UNC13C, UNK, UPF2, UQCC1, UQCRC2, URI1, USHBP1, USP1, USP10, USP11, USP13, USP14, USP15, USP22, USP25, USP28, USP3, USP32, USP34, USP36, USP45, USP48, USP54, USP7, USP9Y, UTP4, UVRAG, UXS1, VAC14, VANGL1, VAPA, VAPB, VASH2, VAV2, VDAC1, VDAC2, VDAC3, VGLL4, VIPR1, VIRMA, VMP1, VPS11, VPS13B, VPS13C, VPS13D, VPS33B, VPS35, VPS35L, VPS36, VPS37A, VPS39, VSIG10, VWA5A, VWA8, VWCE, WAC, WAPL, WASHC4, WDFY3, WDPCP, WDR20, WDR27, WDR33, WDR37, WDR4, WDR41, WDR43, WDR59, WDR62, WDR7, WIPF2, WSB1, WSB2, WTIP, WWC2, WWC3, WWOX, XPNPEP3, XPO1, XPO5, XPO6, XPR1, XRN2, XXYLT1, YAP1, YEATS2, YTHDF1, YTHDF2, YWHAE, YWHAZ, ZBTB35, ZBTB44, ZBTB45, ZBTB46, ZC3H12C, ZC3H4, ZC3H7A, ZC3H7B, ZC3HAV1, ZCCHC14, ZCCHC17, ZCCHC2, ZCCHC4, ZCCHC7, ZDHHC3, ZDHHC4, ZDHHC5, ZDHHC7, ZEB1, ZFAND3, ZFAND6, ZFAT, ZFHX3, ZFHX4, ZFR, ZFX, ZFY, ZFYVE27, ZKSCAN1, ZKSCAN2, ZMIZ1, ZMYM2, ZMYM4, ZMYND11, ZNF12, ZNF124, ZNF142, ZNF148, ZNF169, ZNF236, ZNF276, ZNF292, ZNF346, ZNF354B, ZNF398, ZNF407, ZNF410, ZNF418, ZNF430, ZNF451, ZNF462, ZNF510, ZNF516, ZNF521, ZNF532, ZNF559, ZNF608, ZNF618, ZNF621, ZNF639, ZNF652, ZNF707, ZNF74, ZNF766, ZNF81, ZNF85, ZP3, ZRANB1, ZUP1, ZYG11B, ZZEF1, ZZZ3
Column: 12967_2016_977_MOESM2_ESM.xlsx-All_Targets_Value_-_CircRNAs-Unnamed_27

Genes (15): ATIC, DIDO1, EEFSEC, EIF3I, GLIS3, KLHL8, MTFR1, PAN3, PDSS1, PI4KA, PIGB, RBM23, RFWD3, STON2, TOLLIP
Column: 12967_2016_Article_977.nxml--Genesymbol
Caption: The expression of 375**2**  Downregulated circRNAs in the KYSE-150R compared with KYSE-150RFWD3ATICEEFSECRPPH1STON2PAN3TOLLIPDIDO1PIGBMTFR1PI4KAEIF3IPDSS1KLHL8GLIS3RBM23

Paper: PMC4964270
